Paper: PMC12087960
Gene lists read by software from the paper's tables and supplementary files (Rummagene). Names were converted to human gene symbols, whatever the organism studied; row order is not kept.

Column: supplementary_revision_updated_graphic_fixed_grammar_final_ziaf063.docx-5-Gene_name
Genes (105): A2M, ACAN, ACTN1, ACTRT1, AHSG, ANXA2, ANXA5, APOA1, AZU1, BGN, C2CD4D, C3, CAPG, CC2D1A, CEACAM6, CHAD, CILP, CKM, CLU, COL10A1, COL11A1, COL11A2, COL12A1, COL14A1, COL16A1, COL17A1, COL19A1, COL1A1, COL1A2, COL2A1, COL3A1, COL4A1, COL4A5, COL5A2, COL6A1, COL6A2, COL6A3, COL8A1, COL9A3, CTSG, DCN, DEFA1, DPT, ELANE, EPX, F10, F2, F9, FBN1, FGA, FGB, FGG, FLNA, FN1, FTL, GAPDH, GSN, H2BC18, H2BC21, H3-3A, H4C1, HBA1, HNRNPCL1, HSPA8, HTRA1, IDH2, ITGB1, KNG1, KRT16, LCP1, LTF, LUM, LYZ, MGP, MPO, MYH7B, NID1, OGN, OLFML3, PKM, POSTN, PRELP, PRG2, PROC, PROZ, RNASE3, S100A12, S100A8, S100A9, S100P, SERPINA1, SERPINB1, SERPINF1, SH3BGRL3, SPATA31E1, SPP1, TF, TGFBI, THBS1, TM7SF2, TNC, TPM2, VCAN, VTN, ZDHHC23
